Source: Rummagene, which extracts columns of genes from supplementary tables. Genes are given as human symbols even where the study used another organism, and not in the table's order.

Genes (132): ABI3 ADAMTS6 ADAT3 ALKAL2 AREG BCAN BDNF C1QA C4orf54 CABYR CACNA1I CALHM6 CCDC107 CCDC85B CCL3L1 CCNP CCR7 CKLF CLDN23 CLEC18B COMP CPLX2 CXCL10 CXCL8 CXCL9 CYP26C1 DEFB118 DEFB4A DGKB DGKI ECHDC3 EPHA8 EPHX4 FAM53A FCGR2B FGR FLT4 FUT4 GBP1 GBP4 GBP5 GDF15 GPR151 HHIP HOXC6 HRG IFNB1 IFNL1 IL17RC IL1RN IL27 IL4I1 KCNE2 KCNJ5 KLHDC8B KLRG1 LCN2 LHX2 LMOD2 LOC102724594 LRGUK LRRC26 LRRIQ4 LTA LVRN LYPD5 MBOAT4 MDGA1 MGAT2 MRPL12 MUC3A MYO18B NICOL1 NME2 NOTCH3 NOTUM NPW NUPR1 NXPH1 OSMR PCDH10 PCDH7 PDF PDXP PINLYP PLA2G4F PLEKHG6 PLN PLPPR3 POPDC1 PTP4A1 RAB24 RBPJL RERG RSAD2 RSPO4 RTL9 SCX SH3GL2 SHISA8 SIGLEC10 SLC12A5 SLC1A7 SLC34A3 SLC6A13 SLC8A2 SLC9B1 SOX30 SOX9 SP6 SPDYE2B SPRN SRXN1 STEAP4 TCEAL3 TMEM200B TMEM236 TMEM40 TMPRSS13 TNFRSF4 TPTEP2-CSNK1E TTLL8 TUBA3E UGT2A1 USP29 UTF1 VPS37D ZDHHC22 ZEB2 ZFHX2 ZNF595 ZNF704
Column: 41389_2025_579_MOESM7_ESM.xlsx-Sheet1-Unnamed_6

Genes (929): ABAT ABCA5 ABCB1 ABCB4 ACKR2 ACKR3 ACOT11 ACOT7 ACOXL ACRBP ACSM3 ACTL8 ADA2 ADAM20 ADAMTS1 ADGRG2 ADISSP ADM2 AFAP1L2 AGAP5 AGBL2 AGMAT AGO4 AHDC1 AK8 AKAP3 AKAP7 ALDH1A2 ALDH1L2 ALDH2 ALDH6A1 ALDOA ALOX5AP ALPK2 AMHR2 AMPH ANKFN1 ANKRD24 ANKRD39 ANKRD40CL ANKRD63 ANTXR1 AOC3 AOX1 APBB3 APOA1 APOBEC3D APOBEC3H APOD AREG ARGFX ARHGAP28 ARHGAP9 ARHGDIA ARL4D ARMCX3 ARMH1 ARRB1 ARSD ARSI ASB9 ASIC1 ASNS ASS1 ATAD3B ATF3 ATF4 ATP1A2 ATP6V1G2 AZGP1 B3GNT3 B3GNT5 BAIAP2 BAIAP2L2 BANK1 BCAT1 BCL6B BDNF BEAN1 BEST1 BEST3 BEX1 BEX2 BEX5 BHMT BHMT2 BMP7 BOC BOLA3 BOP1 BRSK1 BTG1 C19orf18 C19orf67 C1QA C1QTNF6 C1QTNF7 C1S C1orf115 C22orf23 C4A C4B C4orf50 C5AR1 C9orf153 CA7 CA8 CA9 CABYR CACNA1D CACNA1F CACNG4 CALCB CALML3 CAMK2N1 CAMK4 CAMKV CAPN5 CASTOR2 CATSPER1 CBLB CBLIF CBLN3 CCBE1 CCDC107 CCDC154 CCDC181 CCDC190 CCL19 CCL22 CCL3 CCL3L1 CCL4L2 CCNB1 CCNE1 CCNF CCNG2 CCPG1 CCR7 CCT6B CD207 CD22 CD244 CD300C CD300H CD302 CD5 CD5L CD6 CD68 CD79A CD79B CD83 CD8B CDC20 CDC42EP1 CDCP1 CDH15 CDH24 CDKL5 CDYL2 CEBPB CEL CELA2B CELF4 CES1 CETP CFAP58 CGN CHAC1 CIBAR1 CILP2 CIMIP2B CKB CKLF CKM CKMT1A CLCN2 CLCN4 CLGN CLIC3 CLTRN CMBL CMTM2 CNGB1 CNR2 CNTN4 CNTNAP2 COL15A1 COL4A6 COL5A1 COL6A1 CORO1A COXFA4L2 CPAMD8 CPNE4 CPT1C CPTP CREB3L1 CREBRF CRIP3 CRISPLD2 CRYBB1 CSF3R CSPG4 CST3 CSTA CTH CTSF CTU2 CTXN1 CXCL17 CXCL9 CXCR3 CXorf58 CYP19A1 CYP1A1 CYP21A2 CYP2B6 CYP2R1 DAAM2 DAPK2 DCX DDIT3 DDIT4 DDN DDX60 DENND5A DGKI DHRS2 DMGDH DNAAF11 DNAH17 DNAH5 DNAH7 DNAJC5G DNASE2 DORIP1 DPEP1 DPF1 DPYSL2 DPYSL4 DRD5 DRICH1 DSC1 DSC3 DUSP8 DUSP9 DUX4 DYNC2H1 EBNA1BP2 EDN2 EDNRB EEPD1 EFCAB6 EFCAB8 EFHD1 EFHD2 EGFL6 EHF EIF4E3 ELAPOR2 EML5 ENPP2 EPHX2 EPHX3 EPS8 ERMN ERN1 ERV3-1 ERVH48-1 ESRP1 EXTL1 F13A1 F2RL1 F2RL3 FABP5 FAH FAM131C FAM163A FAM178B FAM184A FAM220A FAM222A FAM228B FAM43A FAM53A FBLL1 FBP1 FBXO15 FBXO32 FBXO39 FBXO47 FCER2 FCGR1A FCRL2 FCRLA FER1L6 FERMT2 FGF13 FGF21 FGFR4 FKBP4 FLT3LG FMO1 FOXD4L1 FOXD4L5 FRG2C FRMD1 FRMD3 FSTL4 FUT3 FYN GAA GAB2 GABARAPL1 GABRG1 GAL GARIN1A GAS2L1 GATA1 GBP5 GDAP1L1 GDF15 GEMIN5 GFY GGACT GIMAP8 GJA1 GJC3 GLDN GLI1 GLI2 GLIPR1L1 GMPR GNAO1 GOLGA6A GOLGA6B GP5 GPC6 GPD1 GPI GPR137B GPR143 GPR179 GPR84 GPRC5D GRIN2A GRIP1 GRM2 GRXCR2 GSTO2 GTPBP2 GUCY2F H2AC12 H2AC14 H2AC4 H2BC10 H2BC14 H2BC18 H2BC7 H2BC9 H3-7 H3C11 H3C12 H3C13 H4C4 H4C9 HBD HDGFL3 HEG1 HEMGN HESX1 HHAT HHLA1 HKDC1 HLCS HMCN1 HMGCL HMOX1 HNF4A HOXB8 HOXB9 HPCA HPDL HRAS HRG HRH1 HRK HSD11B1 HSD17B14 HSF5 HSPA1A HSPA1B HSPA4L HSPA8 HSPB1 HTR4 ICOSLG IFIT2 IFNB1 IFNK IGFBP3 IGFBP4 IGL IGSF21 IGSF9 IL10 IL12A IL17B IL19 IL1RN IL23A INHBC INHBE IQCF6 IRF6 ISG20 ISM2 ITGA9 ITGAX ITGB2 ITPKA ITPR1 JAKMIP1 JPT1 KCND2 KCNG1 KCNH4 KCNT1 KCNT2 KCTD19 KIF19 KIF1A KIF21B KIF26A KIFC3 KISS1R KLHDC7B KLHDC8B KLHL29 KLHL32 KLHL5 KRCC1 KRT13 KRT14 KRT15 KRT16 KRT6B KRT6C KRT81 KRT83 KRT86 KRTAP4-1 LAD1 LAMP3 LBH LCN2 LDHA LDHD LEPR LGALS12 LGALS4 LIF LIMS2 LIPH LKAAEAR1 LMAN1L LMOD2 LOC102723996 LOC102724250 LOC124903619 LOXL1 LPO LRATD2 LRFN1 LRP2 LRRC14B LRRC38 LRRC49 LRRC4C LRRN4CL LSP1 LTB LTF LYPD5 LYRM9 LZTS1 MAL2 MAP1B MAP2 MAP6D1 MARCKSL1 MATN4 MB MBD3L3 MDGA1 MEFV MEI1 MEP1B MGAM MGLL MIA2 MISP MLANA MLC1 MMP13 MMP25 MOV10L1 MPDU1 MPO MPP3 MPZ MRPL12 MRPL52 MSI1 MSR1 MSTN MT1G MTTP MUC21 MUC3A MYBPH MYH3 MYH7 MYL1 MYLK2 MYO1A MYO3B MYO7A N4BP2L1 NAPSA NAT16 NBPF4 NCAN NCKAP1 NEBL NECTIN3 NEFH NEK5 NES NFASC NFATC4 NFE2L1 NGB NIBAN1 NIPAL2 NKD1 NKX3-1 NLRP12 NLRP9 NODAL NOTCH3 NPFFR1 NPHP1 NPIPB15 NPIPB6 NPM2 NRXN2 NRXN3 NTF3 NTHL1 NUB1 NUCB2 NUDT8 NUPR1 NXPH1 NYNRIN ODAD2 OLAH OLFML2B OR10A2 OR2T8 OR8S1 ORM2 OSMR OVCH2 P2RX7 P2RY6 PAEP PAFAH1B3 PAG1 PALM3 PAOX PAQR5 PAQR8 PCDH10 PCDHGA1 PCDHGA11 PCDHGA2 PCDHGA6 PCDHGB3 PCK2 PCP4 PCSK5 PDCD4 PDE2A PDE6G PDIA2 PDSS1 PEAR1 PECR PELI2 PEX11G PFN2 PHB1 PHF24 PHGDH PIERCE2 PILRA PITX3 PKD1L1 PKD2L1 PKHD1L1 PKIB PLA1A PLA2G2C PLA2G3 PLA2G4C PLA2G4D PLAC1 PLEKHA1 PLEKHA6 PLEKHG6 PLGLB1 PLGLB2 PLK1 PLSCR2 PLSCR3 PLTP PLXND1 PMAIP1 PMEL PMFBP1 PNMA6A PNPLA1 PNPLA5 POLR1G POLR2L POPDC1 POPDC2 POU6F1 PPP1R15A PPP2R1B PRDM14 PRDM16 PRDX1 PRICKLE1 PRIMA1 PRKCH PRLR PROX2 PRPH2 PRSS1 PRSS2 PRSS3 PRSS8 PSAP PSMB6 PSTPIP2 PTGES2 PTPN13 PTPRQ PTPRZ1 PTX4 PVALB PXDNL PYGL PYGM PYROXD2 RAB38 RAB39B RAB3A RAB41 RADIL RANBP3L RAPSN RASSF2 RASSF8 RBP1 RBP2 RBPJL RCAN2 RCN3 RCVRN RENBP RGL3 RGS13 RGS20 RGS3 RHCE RHOV RHOXF1 RIMS4 RPS6KA4 RSAD2 RSPH1 RTN4RL1 RTN4RL2 RWDD2A RYR2 S100A9 S100P SACK1C SACK1E SAMD4A SAXO1 SBK1 SCARB1 SCN4A SCNN1A SDC3 SDC4 SECTM1 SEL1L SESN2 SFTPA1 SGK2 SH2D2A SH3GL2 SIM2 SLA SLC12A3 SLC15A1 SLC22A13 SLC22A14 SLC25A2 SLC25A32 SLC2A10 SLC2A4 SLC2A6 SLC34A2 SLC35D2 SLC35F1 SLC37A1 SLC39A4 SLC3A1 SLC43A2 SLC5A11 SLC5A8 SLC6A12 SLC6A13 SLC6A3 SLC6A5 SLC6A6 SLC6A9 SLC7A11 SLC9B1 SLCO4A1 SLCO4C1 SLFN5 SLIRP SLN SLURP1 SMIM14 SMOC2 SMTN SMTNL1 SNRNP25 SNRPA SNTB1 SOX18 SOX30 SP6 SP7 SPACA3 SPACA6 SPDYE2B SPMIP4 SPNS3 SPOCK1 SPOCK2 SPOUT1 SPP1 SPR SPRN SPRR2A SPRR2D SPSB4 SRPX SRRT SRSF2 ST6GAL2 ST6GALNAC3 STAC3 STAT2 STC2 STEAP3 STOX2 SUCNR1 SUGCT SV2B SYCE3 SYNC SYT11 SYT7 SYTL1 SYTL5 TAC3 TBR1 TBXA2R TCERG1L TEAD4 TECTA TEKT1 TEKT3 TENT5A TEX11 TEX14 TEX29 TEX48 TEX53 TFAP2B TG TGFB1 THAP10 THSD4 TIMP4 TJP1 TLCD2 TLR2 TLR7 TM6SF1 TMC2 TMEM125 TMEM130 TMEM132E TMEM154 TMEM158 TMEM169 TMEM252 TMEM270 TMEM61 TMEM63C TMEM88 TMIE TMPRSS13 TMPRSS15 TMPRSS4 TNC TNFRSF25 TNFRSF8 TNFRSF9 TNFSF10 TNFSF13B TNFSF18 TP53INP1 TPD52L1 TPH2 TPI1 TRABD2B TRANK1 TREML2 TRIB3 TRIM2 TRIM22 TRIM54 TRIM55 TRIM74 TRPM1 TRPM8 TRPV3 TRPV4 TRPV6 TSC22D3 TSLP TSPYL6 TTC24 TTLL1 TTLL8 TUBA3E TUBB2A TUBB4B TUBB8B TULP1 TVP23C-CDRT4 UBQLNL UBXN10 UCN ULBP1 UNC13D UNC5B UNC5CL VMO1 VNN1 VNN2 VPREB1 VPS37D VWA7 WBP2NL WDFY4 WDR31 WFDC1 WFDC2 WIPI1 WNK2 WNK3 WNT1 WNT16 WNT7B XDH XIRP1 XKR3 YES1 YPEL1 YPEL5 ZBBX ZBED3 ZBTB20 ZBTB7C ZC3H6 ZDBF2 ZEB2 ZFHX2 ZFP37 ZIC2 ZNF117 ZNF20 ZNF296 ZNF334 ZNF404 ZNF425 ZNF491 ZNF554 ZNF843 ZNF846 ZNRD2 ZSCAN18 ZSCAN23
Column: 41389_2025_579_MOESM8_ESM.xlsx-Sheet1-Unnamed_6

Genes (45): AREG BDNF C1QA CABYR CCDC107 CCL3L1 CCR7 CKLF CXCL9 DGKI FAM53A GBP5 GDF15 HRG IFNB1 IL1RN KLHDC8B LCN2 LMOD2 LYPD5 MDGA1 MRPL12 MUC3A NOTCH3 NUPR1 NXPH1 OSMR PCDH10 PLEKHG6 POPDC1 RBPJL RSAD2 SH3GL2 SLC6A13 SLC9B1 SOX30 SP6 SPDYE2B SPRN TMPRSS13 TTLL8 TUBA3E VPS37D ZEB2 ZFHX2
Column: 41389_2025_579_MOESM9_ESM.xlsx-Sheet1-Unnamed_1

Paper: PMC12500896
